Paper: PMC13754768 (part 1 of 2)
Gene lists read by software from the paper's tables and supplementary files (Rummagene). Names were converted to human gene symbols, whatever the organism studied; row order is not kept.

Column: 10067_2026_8482_MOESM3_ESM.csv--OR_1
Genes (192): ABHD16A, ADARB2, ADTRP, AIF1, ANXA6, APOM, ARID5B, ATP10A, ATP6V1G2, BACC1, BCAS1, BEGAIN, BTN2A1, C11orf21, C15orf61, C2, C6orf136, CALHM6, CAPN12, CCDC82, CCDC88B, CCHCR1, CD6, CDKN1A, CHCHD10, CIBAR1, CMSS1, COLGALT2, CROCC, CSTB, CTSL, CXCR4, DBNDD1, DDR1, DGKQ, DHFR, DHX32, DPYSL4, EDN3, EEF1AKMT2, EEF2, EIF2A, ELL2, ELP5, ENDOG, EPSTI1, ERAP2, ERI1, FANK1, FCGR2A, FCRL3, FGFRL1, FTCDNL1, FUT2, GCC2, GCHFR, GDI2, GIMAP4, GINM1, GLIS3, GNB5, GNL1, GPR63, GRAMD1A, GRIK4, H2AC12, H2AC13, H2AC14, H2BC13, H2BC3, H3C10, H3C11, H4C11, H4C12, H4C9, HADH, HEATR3, HLA-DQB1, HLA-G, HSPA1L, IDUA, IFIT5, IGFBP7, IL12RB1, IRF7, ISG15, KLHL20, KLK1, KPNA4, L3MBTL3, LAIR2, LDLRAP1, LGMN, LRRC37A, LRRC75A, MACF1, MAFF, MAGEF1, MIF, MLF1, MPIG6B, MRPS6, MYO1G, NAV2, NBEAL2, NCR3, NDUFA3, NFKBIL1, NKAPL, NMI, NQO2, NSG1, PADI2, PANK4, PBX3, PDGFC, PLCB2, PNMT, POLR2J3, POU5F1, PPP1R14C, PRDX6, PRKCB, PRPF40A, PRR3, PRRT1, PTGER2, PTPN2, PWWP2A, PYHIN1, RAB2A, RAPGEF6, RASA4, RCSD1, RGS19, RORB, RPH3A, RPP21, RPS10, RPS17, RPS27L, RPS3A, RPS6KA2, RPS8, RTKN2, SCGB3A1, SESN1, SF1, SIRAL2, SLC16A4, SLC22A5, SLC25A1, SLC25A24, SLC4A7, SLC66A3, SLFN12, SMYD2, SPATA9, SPNS1, SPSB2, ST3GAL5, SYNE1, SYNGAP1, SYNGR1, SYTL2, TAPBP, TBX6, TCF19, THEM4, TIMM13, TMEM121, TMEM273, TMEM50B, TNFRSF14, TNFSF12, TPM1, TPR, TRIM26, TUFM, UBE4B, UQCC2, VARS2, VPS53, YME1L1, ZFP57, ZKSCAN3, ZKSCAN4, ZKSCAN8, ZNF100, ZNF165, ZNF184, ZSCAN12

Column: 10067_2026_8482_MOESM4_ESM.csv--id
Genes (1729): AAMDC, AASS, ABCA4, ABCA5, ABCA8, ABCC3, ABCC4, ABHD3, ABHD5, ABLIM1, ABTB2, ACACB, ACADL, ACADSB, ACAP1, ACKR1, ACKR2, ACOT7, ACP2, ACP5, ACSL1, ACSM5, ACTL7A, ACTR3, ADA2, ADAM12, ADAM22, ADAM23, ADAM28, ADAM8, ADAMDEC1, ADAMTS1, ADAMTS2, ADAMTS9, ADCY2, ADCY7, ADCYAP1R1, ADGRA3, ADGRE1, ADGRE2, ADGRG2, ADGRG6, ADGRL3, ADH1A, ADH1B, ADH1C, ADIPOQ, ADIRF, ADM, ADPGK, ADRA2A, ADRB1, AFF1, AGA, AGT, AGTR1, AHR, AIF1, AIM2, AKAP1, AKAP12, AKAP6, AKR1A1, AKR1B10, AKR1C1, AKT2, ALCAM, ALDH1L1, ALDH6A1, ALOX5, ALPK3, ALPL, AMPD3, AMPH, ANGPT1, ANGPTL2, ANGPTL7, ANK2, ANK3, ANKRD11, ANO1, ANXA3, AOAH, AOC3, AOX1, AP1G2, APBA2, APEH, APLNR, APOB, APOBEC2, APOBEC3B, APOBEC3C, APOBEC3F, APOBEC3G, APOD, APOL1, APOL6, APOLD1, AQP9, AR, ARC, AREG, ARHGAP22, ARHGAP25, ARHGAP4, ARHGAP45, ARHGAP6, ARHGDIB, ARHGEF18, ARHGEF26, ARHGEF38, ARID3B, ARID5B, ARL4C, ARMCX1, ARPC1B, ARPC3, ARPC5, ARRB2, ARSA, ASGR1, ASPH, ASPM, ASPN, ASRGL1, ASTE1, ASTN1, ATF3, ATM, ATN1, ATOX1, ATP1A2, ATP1B2, ATP2A3, ATP6AP1, ATP6V0B, ATP8B1, ATP9A, ATXN2, ATXN2L, AURKA, AVPR1A, AXL, AZGP1, BAG3, BANK1, BARD1, BASP1, BATF, BCCIP, BCL11A, BCL11B, BCL2A1, BCL6, BDH2, BDNF, BEGAIN, BEX1, BGN, BHLHE40, BHLHE41, BHMT2, BIN1, BIN2, BIRC3, BIRC5, BLNK, BMAL1, BMAL2, BMERB1, BMP1, BMP2, BMP2K, BMP4, BMP5, BNIP3, BRD4, BRINP1, BRINP3, BRME1, BTC, BTG2, BTK, BTN2A2, BTN3A1, BTN3A2, BTN3A3, BUB1, BUB1B, C1GALT1, C1QA, C1QB, C1orf21, C1orf54, C2, C3AR1, C6, C6orf15, C7, CA12, CA2, CA4, CA5A, CAB39L, CACNB2, CADM1, CADM3, CALCRL, CALML4, CAMTA1, CAND2, CAP1, CAP2, CAPG, CASP1, CASP5, CASP8, CASQ2, CAVIN2, CBR1, CBR3, CCDC102B, CCDC170, CCDC81, CCDC88A, CCDC88C, CCL13, CCL18, CCL19, CCL22, CCL25, CCL5, CCL7, CCN1, CCN4, CCN6, CCNA2, CCNB1, CCNB2, CCNE1, CCNE2, CCNL1, CCNT1, CCR1, CCR2, CCR5, CCR6, CCR7, CCRL2, CCZ1, CCZ1B, CD14, CD180, CD19, CD2, CD200, CD226, CD24, CD244, CD247, CD27, CD28, CD300A, CD300C, CD33, CD36, CD37, CD38, CD3D, CD3E, CD3G, CD4, CD47, CD48, CD52, CD53, CD6, CD69, CD72, CD74, CD79A, CD79B, CD82, CD86, CD8A, CD96, CDC20, CDC37L1, CDC42EP2, CDC42EP4, CDCA3, CDCA8, CDCP1, CDH11, CDH19, CDK1, CDK2AP2, CDK5, CDK5RAP3, CDKN2D, CDKN3, CEACAM21, CEBPD, CEBPZ, CELSR1, CEMIP, CEND1, CENPE, CENPF, CENPM, CENPU, CEP135, CEP55, CEP68, CFB, CFD, CFH, CFP, CHD7, CHI3L2, CHKA, CHL1, CHN1, CHPF2, CHRDL1, CHST11, CHST7, CIDEC, CIITA, CILP, CKAP2, CKLF, CKS2, CLDN11, CLDN5, CLEC10A, CLEC2D, CLEC4A, CLEC5A, CLEC7A, CLIC1, CLIC3, CLIC5, CLK1, CLN6, CLSTN2, CLUL1, CMTM6, CNDP2, CNMD, CNN1, CNPY3, CNTFR, CNTN1, COL13A1, COL1A1, COL1A2, COL3A1, COL4A5, COL5A1, COL5A2, COL8A1, COLQ, COMMD8, COPE, CORO1A, CORO2B, CORO7, COTL1, COX6A2, COX7A1, COXFA4L2, CPA1, CPVL, CR1, CR2, CREBL2, CRELD2, CRIP1, CRLF3, CRTAM, CRY2, CRYAB, CSF1, CSF1R, CSF2RA, CSF2RB, CSK, CST7, CSTA, CSTB, CTLA4, CTNNA3, CTNNAL1, CTRC, CTSB, CTSC, CTSH, CTSK, CTSS, CTSW, CTSZ, CUTC, CXCL1, CXCL10, CXCL11, CXCL13, CXCL5, CXCL6, CXCL9, CXCR3, CXCR4, CXCR5, CXCR6, CYBA, CYBB, CYBC1, CYBRD1, CYFIP2, CYP1A1, CYP26B1, CYP27A1, CYP4B1, CYP4F12, CYTIP, DAAM2, DAB1, DAPP1, DAZL, DCK, DCLRE1A, DCP2, DCPS, DCSTAMP, DDB2, DDIT3, DDR2, DDX24, DDX31, DDX3Y, DDX60, DEF6, DEFA6, DENND1B, DENND1C, DENND2D, DENND4A, DEPDC1, DES, DFFB, DGKD, DHCR7, DHRS3, DHRS9, DIO1, DIO3, DLC1, DLGAP5, DMXL2, DNAJC12, DNASE1L3, DNMT1, DOCK10, DOCK2, DOK2, DOK3, DPEP2, DPP3, DPT, DPYSL3, DRAM1, DRC4, DTL, DUOX2, DUSP4, DYNC1I1, DYNC2I1, DYNLL1, DYRK3, E2F8, EAF2, EBF2, ECHDC3, ECT2, EDEM1, EDNRB, EEF1A2, EEIG1, EFHD1, EFNA4, EFNA5, EFNB2, EGFL6, EGFR, EGR1, EIF1AY, EIF4G1, ELANE, ELMO3, EMP1, EMP3, EMX2, ENDOU, ENO3, ENPP1, ENTPD1, ENTPD3, ENTPD7, ENTREP1, EPB41L3, EPB41L4B, EPHA1, EPN1, EPYC, ERAP2, ERBB4, EREG, ERO1A, ERP29, ESF1, ETFDH, EVI2A, EVI2B, EVL, EXTL1, EYA4, EZH2, EZR, FABP4, FADD, FADS3, FAH, FAM107A, FAM110B, FAM110D, FAM76A, FANCF, FANCI, FAP, FAR2, FAS, FASN, FAT2, FBLN2, FBLN5, FBP1, FBXW12, FCER1G, FCGBP, FCGR2A, FCGR2B, FCGR2C, FCGR3B, FCMR, FCN1, FDXR, FER, FERMT2, FFAR2, FGF13, FGF2, FGF20, FGF9, FGR, FHL1, FHL5, FHOD3, FKBP11, FKBP2, FKBP5, FLRT3, FLT3LG, FLVCR2, FMO1, FMO2, FNBP1L, FNDC4, FOSB, FOSL2, FOXC1, FOXC2, FOXJ1, FOXM1, FOXO1, FOXO3, FPR1, FPR3, FRAS1, FRMD4B, FST, FSTL3, FURIN, FUT4, FUT7, FUT8, FXYD1, FXYD5, FYB1, FZD1, FZD10, FZD2, FZD4, G0S2, GABARAPL1, GADD45B, GADD45G, GALNT6, GAP43, GAS2L1, GATA3, GBA3, GBP1, GCA, GCH1, GCNT1, GDF15, GFRA1, GFRA2, GGH, GHR, GIMAP4, GIMAP6, GINS1, GINS2, GIT2, GJA4, GJA8, GJB1, GM2A, GMFG, GMIP, GNA15, GNAL, GNLY, GNPTAB, GOLM1, GOLPH3L, GPC5, GPD1, GPD1L, GPHN, GPR137B, GPR171, GPR18, GPR19, GPR25, GPR65, GPRASP1, GPRC5A, GPX3, GRAMD1B, GRB10, GREB1L, GRK1, GRK5, GRN, GSAP, GSDMD, GSN, GSTM2, GSTM5, GTF2IRD1, GTPBP4, GUCA1A, GUCA1B, GUCY1B1, GULP1, GYPC, GZMA, GZMB, GZMH, GZMK, H4C9, HACD1, HADH, HAS1, HAS2, HAUS2, HBE1, HBEGF, HCK, HCLS1, HDAC1, HDAC7, HELLS, HEMK1, HERC6, HES1, HEXB, HIF3A, HJURP, HK3, HLA-A, HLA-B, HLA-C, HLA-DMA, HLA-DMB, HLA-DOA, HLA-DOB, HLA-DPA1, HLA-DPB1, HLA-DQB1, HLA-DQB2, HLA-DRA, HLA-DRB4, HLA-E, HLA-F, HLA-G, HLF, HMMR, HNMT, HOXA1, HOXC10, HOXC4, HOXC8, HPGDS, HPS5, HPSE, HRC, HRH2, HS3ST3A1, HSPB2, HSPB6, HSPB7, HSPB8, HTR1F, ICAM3, ICOS, ID4, IDH2, IDH3B, IDO1, IER2, IFI27, IFI6, IFIH1, IFIT3, IFNA21, IFNAR2, IFNG, IFRD1, IGF1R, IGF2BP3, IGFBP5, IGFBP6, IGFLR1, IGK, IGLL5, IGSF6, IKZF1, IL10RA, IL15, IL15RA, IL16, IL18, IL1R1, IL1RN, IL21, IL21R, IL27RA, IL2RA, IL2RB, IL2RG, IL32, IL36R, IL4R, IL7, IL7R, IMPA2, INHBB, INPP5A, INPP5D, INSIG2, INTS8, IPCEF1, IQGAP2, IRAG2, IRF2BP1, IRF4, IRF8, IRF9, IRS1, IRS2, ISG15, ISG20, ISLR, ITGA4, ITGA7, ITGAL, ITGAM, ITGAX, ITGB2, ITGB7, ITGBL1, ITIH5, ITK, ITM2C, JAK2, JCHAIN, JMJD4, JPT1, JUN, JUNB, JUND, KANSL1L, KAZN, KCNAB1, KCNAB3, KCNC2, KCNF1, KCNJ2, KCNJ6, KCNK2, KCNK3, KCNMA1, KCNMB3, KCNN3, KCNN4, KCNQ4, KCNS1, KDELR3, KHDRBS3, KIAA0930, KIF11, KIF13A, KIF14, KIF15, KIF17, KIF18A, KIF18B, KIF20A, KIF21B, KIF23, KIF26B, KIF4A, KIR2DS3, KIT, KLF15, KLF4, KLF5, KLF9, KLHL21, KLHL26, KLHL29, KLK2, KLK5, KLRB1, KLRD1, KLRF1, KMO, KNTC1, KRT31, KRT32, KRTAP5-8, KYNU, LAG3, LAIR1, LAMA2, LAMA3, LAMA5, LAMP3, LAMP5, LAP3, LAPTM5, LARP6, LAS1L, LASP1, LAT, LAT2, LAX1, LBR, LCK, LCP1, LCP2, LCT, LDB3, LDLR, LEF1, LEP, LEPROTL1, LGALS13, LGALS2, LGALSL, LGR4, LGR5, LHFPL2, LIFR, LIG1, LILRA3, LILRB1, LILRB2, LILRB3, LILRB4, LIME1, LINS1, LIPA, LIPE, LMCD1, LMO3, LMOD1, LONRF1, LOXL1, LOXL2, LPAR2, LPL, LPXN, LRCH1, LRCH4, LRIT1, LRP1B, LRP6, LRRC15, LRRC17, LRRC2, LRRC8D, LST1, LTB, LTBP2, LTBP4, LXN, LY6E, LY75, LY86, LY9, LY96, LYL1, LYN, LYVE1, LYZ, MAB21L2, MACROD1, MACROH2A2, MAD1L1, MAD2L1, MAFF, MAFK, MAGI1, MAGI2, MAL, MAN2A1, MAN2B1, MANEA, MANF, MAOA, MAP1B, MAP3K13, MAP3K20, MAP4K1, MAPK13, MAPK8, MARCKS, MARCKSL1, MARCO, MARK1, MAST1, MAT2A, MATK, MCF2L, MCHR1, MCM10, MCM2, MCM5, MCTP1, MCUB, MELK, MET, METTL8, MFAP2, MFAP4, MFAP5, MFSD1, MGP, MICAL2, MICALL1, MICB, MIF, MILR1, MINAR1, MKI67, MKNK2, MLF1, MLXIPL, MMD, MMP1, MMP12, MMP13, MMP2, MMP3, MMP9, MNDA, MORC4, MOXD1, MPHOSPH9, MPIG6B, MPPED2, MPV17, MR1, MRC2, MREG, MS4A1, MS4A6A, MSX2, MT1M, MTMR10, MTUS1, MUC6, MVP, MX1, MX2, MXRA5, MYBL1, MYBL2, MYC, MYCT1, MYDGF, MYF5, MYH11, MYH7, MYL3, MYO1F, MYO5C, MYOC, MYOG, MYOM1, MYOT, MZB1, MZT2B, NAALAD2, NABP1, NAGA, NAGK, NAGPA, NAIP, NALF2, NANOG, NAP1L2, NAT1, NAV2, NBEA, NBEAL2, NCAPD2, NCAPG, NCAPH, NCF1, NCF2, NCF4, NCKAP1, NCKAP1L, NDC80, NDNF, NDP, NDRG2, NECAP2, NEFM, NELL2, NFE2L3, NFIB, NFIC, NFIL3, NFIX, NFKB2, NFKBIE, NID1, NID2, NKG7, NLGN1, NLGN4X, NLGN4Y, NLRP3, NMI, NNAT, NOD2, NOVA1, NPAS2, NPC1, NPC2, NPL, NPR1, NPY1R, NQO1, NR1H3, NR3C2, NR4A1, NR4A2, NR4A3, NR5A1, NREP, NRG2, NRGN, NRXN1, NT5DC2, NTRK2, NUDT1, NUP210, NUP62, NUSAP1, NXPE3, NYX, OAS1, OAS2, OLFM1, OLFML2B, OMD, OPN3, ORMDL2, OSBPL1A, OSBPL3, OTC, OTULINL, OVGP1, P2RX5, P2RX7, P2RY10, P2RY2, P2RY6, P4HB, PALMD, PAPSS1, PAPSS2, PAQR4, PARD3, PARP12, PARPBP, PASK, PAWR, PAX5, PBK, PCDH9, PCDHGA3, PCDHGC3, PCK1, PCLAF, PCNA, PCOLCE, PCOLCE2, PCSK7, PDCD1LG2, PDE1A, PDE1B, PDE1C, PDE4B, PDE4D, PDE6D, PDE8B, PDGFC, PDGFD, PDK1, PDK4, PDLIM5, PDXK, PDYN, PELI2, PEMT, PEX5, PFKFB1, PFKFB3, PFKM, PFN1, PGAM1, PGAP4, PGBD5, PGM5, PHF11, PHF20, PHGDH, PHKA1, PHLPP1, PHYH, PID1, PIGA, PIGN, PIGZ, PIK3CD, PIK3CG, PIK3R1, PILRA, PIM2, PIMREG, PIR, PITX1, PLA2G2D, PLA2G7, PLAAT1, PLAAT3, PLAAT4, PLAC8, PLBD1, PLCB1, PLCB2, PLCG2, PLEK, PLEK2, PLEKHA1, PLEKHB2, PLEKHH3, PLEKHO1, PLGRKT, PLIN1, PLN, PLP1, PLPP3, PLS1, PLTP, PLXNB2, PLXNC1, PNMT, PNOC, PNPLA2, PNPLA6, PNRC1, PODNL1, PODXL2, POFUT1, POSTN, PPARG, PPARGC1A, PPCDC, PPFIA2, PPFIBP2, PPP1CA, PPP1R12B, PPP1R15A, PPP1R16B, PPP1R1A, PPP1R3C, PPP1R9A, PPP4R4, PPT1, PRC1, PRDM1, PRDM16, PRDX4, PRDX6, PRF1, PRIM1, PRKAA2, PRKAB2, PRKACB, PRKCB, PRKCD, PRKCZ, PRKG1, PRKX, PRODH2, PROP1, PRRG1, PRRX2, PRSS23, PSD4, PSMB10, PSMB8, PSMB9, PSTPIP1, PTAFR, PTGES, PTMS, PTP4A1, PTPN2, PTPN6, PTPN7, PTPRC, PTPRCAP, PTPRE, PTPRF, PTPRS, PTPRZ1, PTTG1, PTTG1IP, PVRIG, PXDC1, PXMP2, PYCARD, PYCR3, PYGM, QPCT, RAB15, RAB27A, RAB29, RAB31, RAB8A, RABAC1, RAC2, RACGAP1, RAD51, RAD51AP1, RAI2, RALGPS2, RAMP1, RAPGEF3, RASGRP1, RASGRP3, RASSF2, RASSF4, RASSF8, RBFOX1, RBM47, RBM4B, RBMS3, RBP4, RCAN2, REM1, RERGL, RESF1, RETN, RETREG1, REV3L, RFTN1, RFWD3, RFX5, RGCC, RGL1, RGS1, RGS16, RGS3, RHOB, RHOBTB3, RHOF, RHOG, RHOH, RIMBP2, RIMS1, RMI1, RNASE4, RNASE6, RNASET2, RND1, RND3, RNF122, RNFT2, ROBO3, ROR2, RORA, RPA3, RPL3L, RPN2, RPS4Y1, RPS6KA1, RRAD, RRM2, RRP9, RRS1, RSAD2, RTN1, RTN2, RTP4, RUBCNL, RUNX3, RYR3, S100A1, S100A10, S100A11, S100A8, S100A9, SAC3D1, SAMD4A, SAMD9, SAMHD1, SAMSN1, SASH1, SASH3, SAV1, SCAF4, SCD, SCGB1A1, SCML1, SCN2A, SCN7A, SCN9A, SCO2, SDC1, SDC3, SDC4, SDF2L1, SEC23B, SECTM1, SEL1L, SEL1L3, SELL, SELPLG, SEMA3E, SEMA3G, SEMA4A, SEMA4C, SEMA4D, SEMA6D, SERPINA1, SERPINA5, SERPINE2, SERPINH1, SETD1A, SEZ6L2, SFRP1, SFRP5, SFT2D2, SGCA, SGCE, SGCG, SGPL1, SH2B3, SH2D1A, SH3BGRL3, SH3BP5, SHCBP1, SHTN1, SIGIRR, SIGLEC1, SIGLEC15, SIL1, SIPA1, SIRPG, SIT1, SIX1, SIX3, SKAP1, SKAP2, SLAMF1, SLAMF7, SLAMF8, SLC12A8, SLC15A2, SLC15A3, SLC16A6, SLC16A7, SLC19A2, SLC19A3, SLC20A1, SLC24A3, SLC25A37, SLC25A4, SLC27A2, SLC28A2, SLC29A3, SLC2A4, SLC2A6, SLC30A1, SLC31A1, SLC31A2, SLC35F5, SLC38A12, SLC39A4, SLC39A8, SLC46A3, SLC47A1, SLC6A16, SLC6A8, SLC7A10, SLC7A7, SLC7A8, SLC9A5, SLC9D1, SLCO2B1, SLFN12, SMAD3, SMARCAL1, SMC4, SMCO4, SMPD2, SMPDL3A, SNAI1, SNTA1, SNX10, SNX17, SNX6, SOBP, SOCS2, SORBS1, SORBS2, SORL1, SOX13, SOX17, SOX9, SPA17, SPAG4, SPARC, SPART, SPC25, SPCS1, SPCS3, SPDL1, SPIB, SPINT2, SPMAP2, SPOCK2, SPP1, SPRY1, SPRY2, SPSB1, SPTBN1, SRD5A1, SRGN, SSR1, SSR4, ST14, ST6GAL1, ST8SIA1, ST8SIA4, STAC, STAP1, STARD5, STAT1, STC1, STEAP1, STK10, STK38, STMN1, STON1, STXBP2, SULT1E1, SUSD4, SVEP1, SVIL, SYK, SYNDIG1, SYNGR2, SYNM, TAB1, TACC2, TACC3, TAGLN, TAGLN2, TAP1, TAPBP, TAPBPL, TAS2R13, TBC1D31, TBC1D8, TBC1D9, TBCB, TBX3, TCAP, TCEAL2, TCF7L1, TCF7L2, TCHH, TCIM, TCIRG1, TCL1A, TDO2, TDP1, TEAD3, TENM1, TENM4, TENT5C, TEP1, TF, TFEC, TFPI, TFRC, TGFB2, TGFBI, TGFBR3, THBD, THBS2, THBS3, THEMIS2, THNSL2, THRB, THY1, TIGAR, TIMP1, TIMP4, TIPARP, TK1, TLE2, TLN2, TLR1, TLR2, TLR3, TLR7, TLR8, TM4SF1, TM6SF2, TMEM100, TMEM135, TMEM156, TMEM158, TMEM176A, TMEM176B, TMEM208, TMEM255A, TMEM258, TMEM35A, TMEM45A, TMEM51, TMOD1, TMOD3, TMSB10, TMSB4Y, TNC, TNFAIP6, TNFAIP8, TNFRSF14, TNFRSF17, TNFRSF4, TNFSF10, TNFSF11, TNFSF13, TNFSF15, TNFSF4, TNIP3, TNK1, TNKS2, TNS2, TNS3, TOB1, TOB2, TOP2A, TOP6BL, TOR4A, TOX, TOX3, TP53I3, TPD52, TPD52L1, TPK1, TPM2, TPPP3, TPSAB1, TPSD1, TPST2, TPX2, TRAF1, TRAF2, TRAF3, TRAF3IP3, TRAT1, TREM1, TRHDE, TRIB2, TRIM14, TRIM2, TRIM21, TRIM22, TRIM36, TRPM8, TRPV2, TSKU, TSPAN1, TSPAN13, TSPAN2, TSPAN7, TSPAN8, TSPYL2, TTC9, TTK, TTLL7, TUBG1, TXNDC15, TYMP, TYMS, TYROBP, UBASH3A, UBE2J1, UBE2L6, UCP2, UCP3, UGT2B17, ULK1, UNC5C, USP19, UST, VAC14, VAMP5, VAMP8, VASH1, VAV1, VAV3, VCAM1, VEGFA, VEGFC, VEZT, VKORC1, VLDLR, VNN1, VNN2, VOPP1, VPREB3, VPS39, WARS1, WAS, WASF3, WASL, WDR43, WIF1, WIPF1, WNT11, WNT5A, WNT5B, WT1, XBP1, XCL1, XPNPEP2, XYLT2, YAP1, YBX3, YJU2, YKT6, ZAP70, ZBED2, ZBED8, ZBTB16, ZBTB20, ZBTB7C, ZFAND5, ZFP36, ZFPM2, ZFYVE9, ZGPAT, ZKSCAN4, ZMAT3, ZNF107, ZNF142, ZNF160, ZNF184, ZNF215, ZNF267, ZNF331, ZNF471, ZNF544, ZNF557, ZNF668, ZNF671, ZNF682, ZNF74, ZNF76, ZNF804A, ZWILCH, ZWINT

Column: 10067_2026_8482_MOESM5_ESM.csv--ModuleGenes_blue
Genes (2034): A4GALT, A4GNT, AANAT, ABCA3, ABCA7, ABCB9, ABCC4, ABCG1, ABHD3, ABL1, ABTB2, ACACA, ACAP1, ACKR3, ACOXL, ACR, ACSL5, ACSM1, ACSM3, ACTN4, ADA, ADAM15, ADAM28, ADAMDEC1, ADAMTS5, ADCY10, ADCY6, ADCY8, ADCYAP1, ADCYAP1R1, ADGB, ADGRE1, ADGRF1, ADGRG2, ADISSP, ADM2, ADORA3, ADPRH, ADRA1B, ADRA1D, ADRB1, AFAP1, AFDN, AFF1, AFF4, AFP, AGAP1, AGRP, AHDC1, AHNAK2, AHSG, AIM2, AIRE, AKAP5, AKR1B1, AKR1C1, AKR1C3, AKR1D1, AKT2, ALDH3A1, ALDH8A1, ALK, ALOX12, ALOX15B, ALPL, ALX4, AMBN, AMBRA1, AMOTL2, AMPD3, ANG, ANGPT2, ANGPTL7, ANK2, ANKEF1, ANKRD11, ANKRD28, ANKRD55, ANO1, ANXA9, AOC1, AOC2, AOPEP, AP3B2, APBA2, APBB1, APC2, APEH, APOB, APOBEC3B, APOBEC3G, APOC3, APOL1, APOL2, APOL3, APOL5, APOL6, APOLD1, AQP6, ARHGAP1, ARHGAP25, ARHGAP33, ARHGAP45, ARHGDIB, ARHGDIG, ARHGEF10, ARHGEF17, ARHGEF18, ARHGEF26, ARHGEF4, ARID3A, ARL14, ARL4D, ARNT, ARPC5L, ASCC2, ASCL3, ASF1B, ASGR1, ASIC1, ASIC4, ASIP, ASMT, ATF5, ATF6B, ATF7IP2, ATN1, ATP10A, ATP10B, ATP1B2, ATP2A3, ATP4B, ATP6V1B1, ATP8B2, ATP8B4, ATXN2, ATXN2L, AUNIP, AURKA, AURKB, AVP, AVPR1B, AVPR2, AXL, B3GALT1, B3GALT2, BAALC, BAAT, BAIAP3, BANK1, BARX2, BATF, BCAM, BCL11A, BCL11B, BCL2L10, BDH2, BDNF, BEGAIN, BEST1, BFSP2, BHLHE41, BICDL1, BICRA, BIK, BIRC3, BLK, BLM, BMERB1, BMP10, BMP4, BORA, BPNT1, BRCA1, BRD4, BRINP1, BRINP3, BRSK2, BSPRY, BST2, BTC, BTG4, BTN2A2, BTN3A1, BTN3A2, BTN3A3, BTNL3, C10orf95, C16orf95, C17orf75, C1QTNF1, C1orf159, C2CD2L, C2orf72, CA10, CA12, CA2, CA5A, CA5B, CA6, CA8, CAB39L, CABP1, CABP5, CACNA1B, CACNA1D, CACNA1E, CACNB2, CACNB3, CACNG2, CACNG3, CACNG5, CADM3, CALCB, CALML3, CALML5, CAMK1, CAMK1D, CAMK2N1, CAMK4, CAMKMT, CASKIN2, CASP1, CASP5, CAVIN1, CBFA2T3, CBLC, CBS, CBX8, CCDC170, CCDC177, CCDC198, CCDC30, CCDC33, CCDC7, CCDC71, CCDC81, CCDC87, CCDC88C, CCK, CCKAR, CCL13, CCL17, CCL18, CCL19, CCL21, CCL22, CCL23, CCL24, CCL25, CCL5, CCL8, CCN2, CCN6, CCNE1, CCNE2, CCNF, CCNJL, CCNP, CCNT1, CCR2, CCR4, CCR6, CCR7, CCZ1B, CD160, CD177, CD19, CD1B, CD1C, CD1D, CD1E, CD2, CD200, CD207, CD22, CD24, CD244, CD247, CD27, CD300A, CD38, CD3D, CD3E, CD3G, CD40LG, CD48, CD5, CD52, CD6, CD69, CD7, CD72, CD79A, CD79B, CD8A, CD96, CDA, CDC42BPB, CDC42EP2, CDC45, CDC6, CDCA8, CDH2, CDH20, CDH7, CDHR2, CDIP1, CDK2AP2, CDKL2, CDKL3, CDKN2B, CDKN2D, CDO1, CDX4, CEACAM21, CEACAM6, CEACAM8, CEBPD, CEBPZ, CEL, CELF3, CELSR1, CEND1, CENPM, CEP135, CEP41, CEP72, CERS4, CFAP410, CFAP69, CFH, CFP, CH25H, CHD5, CHGA, CHIA, CHIT1, CHKA, CHM, CHN1, CHRD, CHRNA5, CHRNB2, CHRNB3, CHRNG, CHST1, CHST7, CIDEB, CIITA, CILP, CITED1, CKAP2, CLCA2, CLDN14, CLDN3, CLDN6, CLDN8, CLDN9, CLEC10A, CLEC2D, CLPS, CLUL1, CNTFR, CNTN1, CNTN2, CNTRL, COA4, COBL, COL17A1, COL4A1, COL8A2, COLEC11, COLGALT2, COMP, COPZ2, COQ2, CORIN, CORO1A, CORO2B, CPAP, CPEB1, CPLANE2, CPN2, CPOX, CPS1, CPSF1, CR1, CR2, CRB1, CRCT1, CRELD2, CREM, CRIPT, CRISP1, CRISP3, CRLF1, CRTAM, CRTAP, CRY2, CRYBA1, CRYBB2, CRYGC, CRYGD, CRYM, CSDC2, CSF1, CSF2, CSHL1, CSPG4, CST1, CST4, CST5, CST6, CTF1, CTLA4, CTNNA2, CTRB2, CTRC, CTSC, CTSW, CUEDC1, CUZD1, CWH43, CXCL10, CXCL11, CXCL12, CXCL13, CXCL9, CXCR3, CXCR5, CXCR6, CXXC4, CYBC1, CYBRD1, CYFIP2, CYP11A1, CYP11B2, CYP19A1, CYP2A13, CYP2D6, CYP2E1, CYP2F1, CYP2R1, CYP2W1, CYP46A1, CYP4F11, CYP4F12, CYP7B1, CYTH3, CYTL1, DAGLA, DAZL, DBF4, DBN1, DCAF13, DCAF4, DCHS1, DCPH1, DCSTAMP, DCTPP1, DDA1, DDAH1, DDR2, DDX31, DDX3Y, DEFB126, DENND1B, DENND2B, DENND2D, DENND4A, DENND4B, DENND5B, DGKD, DGKG, DGKH, DHRS9, DHX38, DIO2, DIRAS2, DIXDC1, DKK1, DKK3, DKK4, DLC1, DLG2, DLG4, DLG5, DLGAP2, DLGAP4, DMBT1, DMPK, DMXL1, DNAAF11, DNAH17, DNAH9, DNAJB1, DNAJB9, DNAJC17, DNAJC22, DNAL4, DNM1, DNMBP, DNMT3A, DNMT3L, DOC2A, DOCK3, DPEP1, DPP4, DPP6, DPYS, DPYSL4, DRC4, DRD4, DRP2, DSG3, DSN1, DTNB, DUOX1, DUOX2, DUS2, DUSP10, DUSP12, DUSP2, DUSP21, DYNC2I1, DYNLL1, DYRK1B, DYRK3, DYSF, E2F5, EAF2, EBF2, EBI3, ECE2, ECEL1, ECT2, EDA2R, EDC3, EDDM3B, EDIL3, EFCC1, EFNA2, EFNB1, EFS, EGFL6, EGFR, EHD2, EIF1AY, ELANE, ELAVL2, ELAVL3, ELK4, ELMO3, ELOVL4, ELP6, EMID1, EMP1, EN2, ENC1, ENPEP, ENPP1, ENTPD2, ENTREP3, EPCIP, EPHA1, EPN1, EPO, EPYC, ERAP2, ERBB4, ERC1, ERC2, ERF, ERMAP, ERO1B, ESF1, ETS1, EVL, EVX1, EXO1, F13A1, F13B, F2R, F2RL2, FA2H, FABP2, FABP3, FAH, FAM110B, FAM110D, FAM120C, FAM153A, FAM169A, FAM76A, FAS, FASLG, FAT2, FBXL7, FBXL8, FBXO17, FBXO2, FBXO24, FBXO46, FBXO5, FBXW7, FCER2, FCGBP, FCMR, FCRL2, FDXR, FER, FERMT2, FGD6, FGF1, FGF16, FGF17, FGF18, FGF20, FGF21, FGF23, FGF9, FGFR1, FGFR3, FKBP11, FKBP5, FKBP9, FLT3, FLT3LG, FMOD, FOLR1, FOXC1, FOXC2, FOXD3, FOXE1, FOXE3, FOXH1, FOXO1, FOXO3, FOXO4, FRMPD4, FRRS1L, FSCN2, FSCN3, FSHR, FSTL3, FURIN, FUT7, FUT8, FXYD6, FZD10, GABARAPL1, GABRA3, GABRA6, GABRD, GABRG2, GABRG3, GAGE1, GALNT3, GALR2, GAN, GAREM1, GATA1, GATA3, GATC, GBA3, GBE1, GBP1, GC, GCA, GCH1, GCHFR, GCM2, GDAP1L1, GDF15, GDF5, GDPD2, GDPD3, GEM, GEMIN4, GFI1, GFRA3, GGH, GHRHR, GHSR, GIMAP4, GINS4, GIPR, GJA5, GJC2, GK, GK3, GLDC, GLI1, GLRA1, GLTP, GLUL, GMEB1, GNA13, GNAT3, GNB1L, GNG3, GNG7, GNGT1, GNLY, GNRH2, GOLGA2, GP5, GPA33, GPC5, GPR135, GPR157, GPR171, GPR18, GPR19, GPR22, GPR37L1, GPR45, GPRASP3, GPRC5C, GPSM3, GPT, GPX3, GRAMD1B, GRAMD1C, GRAMD2B, GRB7, GREM2, GRIA1, GRIA2, GRIA3, GRIK2, GRIN2B, GRIN2C, GRIP2, GRK1, GRK5, GRK6, GRM2, GRM3, GRM4, GRP, GSDMB, GSN, GSTA4, GSTCD, GSTM3, GSTM5, GSTT2, GSTT4, GTF2A1, GTF2I, GTF2IRD1, GTF2IRD2B, GUCA1B, GULP1, GZMA, GZMB, GZMH, GZMK, GZMM, H1-0, H1-6, H2AC14, H2AC25, H2AC6, H2AC8, H2AJ, H2BC11, H2BC12, H2BC12L, H2BC15, H2BC17, H2BC5, H3C1, H3C2, H3C3, H3C6, H3C8, H4C13, H4C5, H4C7, H4C9, H6PD, HAAO, HAMP, HAO2, HAS2, HBB, HBE1, HBEGF, HBQ1, HCRT, HCRTR1, HDAC1, HDAC11, HDAC7, HDC, HEMK2, HES1, HESX1, HGFAC, HHLA1, HIF3A, HIPK2, HKDC1, HLA-DOB, HLA-DQB2, HLA-DRB4, HLA-F, HLA-G, HNF1A, HOOK1, HOPX, HOXA4, HOXB2, HOXC10, HOXC4, HOXC6, HOXC8, HOXD9, HP1BP3, HPGDS, HPSE2, HRH2, HRK, HS3ST2, HS3ST3B1, HSD17B3, HSF4, HSPA12A, HSPA13, HTR1A, HTR1F, HTR7, HYAL1, IAPP, IBA57, ICAM2, ICAM3, ICAM4, ICOS, IDO1, IFI27, IFI35, IFI44, IFIT3, IFNA2, IFNAR2, IFNB1, IFNG, IFNW1, IFT70A, IGF1R, IGFALS, IGFBP1, IGFBP2, IGFBP3, IGFBP5, IGFBP6, IGK, IGLL1, IGLL5, IL11, IL12RB2, IL15, IL15RA, IL16, IL17A, IL17RB, IL19, IL1R1, IL21, IL21R, IL23A, IL27RA, IL2RA, IL2RB, IL2RG, IL32, IL36R, IL4R, IL5RA, IL7, IL7R, IMPG2, INAVA, INHBE, INO80B, INPP5J, INPPL1, INSL3, INSL4, INSL5, INSL6, INSM1, INSR, INTS7, IP6K1, IPCEF1, IPO8, IRAG2, IRAK3, IRF1, IRF2, IRF2BP1, IRF4, IRF6, IRF7, IRF9, IRS2, ISG15, ISG20, ITGA10, ITGA2B, ITGA4, ITGAL, ITGB7, ITIH1, ITIH4, ITK, ITM2C, IZUMO4, JAG1, JAK2, JCHAIN, JMJD4, JPT1, JUN, JUND, KANK2, KAZALD1, KAZN, KCNA10, KCNA2, KCNA3, KCNAB3, KCNC2, KCNC4, KCND3, KCNE4, KCNE5, KCNG2, KCNH6, KCNJ10, KCNJ2, KCNJ4, KCNJ9, KCNK1, KCNK3, KCNK7, KCNMB3, KCNN1, KCNN3, KCNQ4, KDM1A, KDM5D, KDM8, KHDRBS3, KHK, KIAA0408, KIF13A, KIF15, KIF1B, KIF1C, KIF21B, KIF23, KIR2DL5A, KIR2DS1, KIR2DS3, KIR2DS5, KISS1, KITLG, KLF2, KLF4, KLF9, KLHL1, KLHL24, KLHL26, KLHL29, KLHL3, KLHL4, KLK11, KLK12, KLK2, KLK5, KLK6, KLRB1, KLRC3, KLRD1, KLRF1, KMO, KMT5A, KNG1, KNTC1, KRT13, KRT2, KRT24, KRT3, KRT32, KRT35, KRT7, KRT81, KRT83, KRT9, KRTAP5-8, KRTAP9-9, LAG3, LAIR2, LALBA, LAMA5, LAMB2, LAMC3, LAMP3, LAMP5, LAP3, LARP6, LAS1L, LAT, LAX1, LBP, LBR, LCK, LCN2, LCP1, LDHAL6B, LEF1, LENEP, LGALS13, LGALS2, LGALSL, LHX1, LHX2, LILRA4, LIM2, LIME1, LINS1, LIPG, LLPH, LMAN1L, LMTK2, LMX1B, LOXL1, LPAR1, LPAR3, LPCAT3, LRIF1, LRIT1, LRP2BP, LRP3, LRP5, LRP6, LRRC1, LRRC23, LRRC3, LRRC36, LRRC8B, LRRC8D, LRRN2, LSM14B, LTA, LTB, LTB4R, LTBP4, LTF, LXN, LY6D, LY6H, LY75, LY9, LY96, LYPD3, LYVE1, LZTS3, MAB21L2, MACROH2A2, MAD2L1, MAFG, MAFK, MAGEB4, MAGI2, MAK, MAML3, MAN1A1, MAN2A1, MANEA, MAP1B, MAP2K7, MAP3K12, MAP3K5, MAP3K6, MAP4K1, MAP4K2, MAPK10, MAPK13, MAPK3, MAPK7, MAPK8, MAPK8IP1, MARCKSL1, MARK1, MARK2, MAS1, MAST1, MATN3, MBTD1, MBTPS2, MC3R, MCF2L2, MCM2, MCM5, MCTP1, MDFI, MDK, MDM4, MEF2D, MEGF6, MEIS2, MET, METTL2B, METTL8, MFAP4, MFAP5, MFGE8, MGA, MGLL, MGP, MIA2, MICALL1, MINAR1, MINDY1, MISP, MKRN3, MLANA, MLN, MLNR, MLPH, MMP10, MMP12, MMP20, MMP24, MMP28, MMP8, MOGS, MORC1, MORC4, MORN1, MOXD1, MPHOSPH9, MPIG6B, MPZ, MRAS, MREG, MRM1, MS4A1, MS4A3, MS4A5, MSX2, MTG1, MTNR1A, MTNR1B, MUC13, MUC2, MUC4, MUC6, MUC7, MX1, MX2, MXD3, MXRA7, MYBL1, MYCL, MYH10, MYO10, MYO15A, MYO3A, MYOG, MYT1, MZB1, MZF1, NAB2, NABP1, NAT2, NAV2, NBEAL2, NCAM2, NCAPD2, NCAPD3, NCAPH, NCR3, NDNF, NEBL, NECAB2, NECTIN3, NEFL, NEFM, NEIL3, NELL2, NEUROG2, NF1, NFASC, NFAT5, NFATC4, NFE2L3, NFIC, NFIX, NFKB2, NFKBIE, NFKBIL1, NGB, NHERF2, NKAIN1, NKG7, NKX2-8, NKX6-1, NLGN4X, NLGN4Y, NMB, NMI, NMU, NOL3, NOL4, NOS2, NOVA1, NOX5, NPAS3, NPFFR1, NPHS1, NPPC, NPR2, NPVF, NR0B1, NR1D2, NR1H4, NR1I2, NR2C2, NR4A2, NRCAM, NRG2, NRGN, NRXN1, NTN1, NTRK1, NTSR1, NUBPL, NUDT18, NUDT7, NUMA1, NUP210, NUP42, NUP43, NUPR1, NXF3, OAS2, OAS3, OBP2A, OCLN, ODF2, OLAH, ONECUT2, OPRPN, OR10C1, OR11A1, OR12D2, OR12D3, OR1A1, OR1A2, OR1D5, OR7A10, OR7A5, OR7E24, OSBPL7, OSGIN1, OTC, OTOF, OVGP1, OXCT2, P2RX2, P2RX5, P2RY10, PACRG, PACSIN2, PAEP, PAGE1, PAPOLB, PAPPA, PARD3, PARD6B, PASK, PAX5, PAX9, PC, PCBP3, PCDH17, PCDH9, PCDHA9, PCDHB11, PCDHB12, PCDHB6, PCDHGA1, PCDHGA3, PCDHGA8, PCDHGC3, PCK1, PCNA, PCOLCE2, PCSK1, PCSK2, PCSK6, PCSK7, PCYOX1, PDAP1, PDC, PDCD1LG2, PDE1B, PDE1C, PDE2A, PDE3A, PDE6A, PDE6H, PDK1, PDLIM5, PDYN, PDZD8, PDZK1IP1, PEG3, PENK, PF4V1, PGAP4, PGBD5, PGC, PGCKA1, PGGHG, PGGT1B, PGK2, PGLYRP1, PGM5, PGS1, PHLPP1, PID1, PIERCE1, PIGZ, PIK3CD, PIM2, PIMREG, PIR, PITPNM1, PITX1, PIWIL1, PKD2, PKP1, PKP3, PLA1A, PLA2G2D, PLA2G7, PLAAT4, PLAC1, PLAC8, PLCG2, PLCH2, PLEKHA1, PLEKHA6, PLEKHB1, PLEKHH3, PLEKHM2, PLGRKT, PLK1, PLPP3, PLS1, PLSCR1, PLXNB1, PLXNC1, PMCH, PMFBP1, PMP22, PNOC, PODXL2, POFUT1, POLG2, POM121, POMT2, POU3F3, POU4F3, POU5F1B, PPCDC, PPFIA4, PPID, PPIH, PPP1R16B, PPP4R2, PPP4R4, PPP5C, PPY, PRAME, PRAMEF11, PRDM1, PRDM11, PRDM12, PRDM16, PRDX4, PRELP, PRF1, PRG2, PRICKLE3, PRIM1, PRKACA, PRKACG, PRKCB, PRKG1, PRKX, PRLH, PRM1, PRND, PRODH2, PROP1, PRORP, PRPF6, PRPS1L1, PRR7, PRRG3, PRRX1, PRSS16, PRSS3, PRSS50, PRSS8, PSCA, PSG11, PSG5, PSMB10, PSMB8, PSMB9, PSMC3, PSMD3, PSTPIP2, PTDSS2, PTGER1, PTGFR, PTGIR, PTMS, PTPN14, PTPN2, PTPN21, PTPN7, PTPRCAP, PTPRF, PTPRG, PTPRH, PTPRN, PTPRS, PTPRT, PTPRU, PTPRZ1, PUDP, PURG, PVALB, PVRIG, PXDC1, PYCR3, PYGB, QTRT1, R3HCC1L, RAB11B, RAB15, RAB17, RAB23, RAB26, RAB27A, RAB33A, RAB3IL1, RAB40A, RAB40AL, RAC2, RAD51, RAD54B, RALGPS1, RALGPS2, RAP1GAP2, RAPGEF3, RAPGEF6, RARRES2, RASA3, RASAL1, RASGRP1, RASL10A, RASL11B, RASSF8, RAX, RB1, RBBP9, RBM3, RBM34, RBP1, RBX1, RCVRN, REC8, RESF1, RETN, RETREG1, RFPL1, RFX3, RFX4, RFX5, RGCC, RGS13, RGS3, RGS6, RGS9, RHBDF1, RHOB, RHOF, RHOH, RIBC2, RIMS1, RIPOR2, RLN2, RMI1, RNASE4, RND3, RNF122, RNF186, RNF208, RNF32, RNF39, RNF43, ROGDI, ROM1, ROPN1B, RORA, RORB, ROS1, RPA3, RPA4, RPH3A, RPL10L, RPN1, RPP25, RPS4Y1, RPS6KA1, RPUSD2, RRH, RRP1, RSAD2, RSPH14, RTP4, RUNDC3A, RUNX3, RUSC2, RYR2, S100G, S1PR4, SAG, SAMD14, SAMD4B, SAMSN1, SAR1B, SARS2, SASH1, SASH3, SCAMP5, SCARF1, SCG2, SCGB1A1, SCGB1D1, SCGB2A2, SCN1A, SCNN1D, SCRT1, SCT, SDC1, SDF2L1, SDHAF3, SEC24A, SEC31B, SEL1L3, SELE, SELENOT, SEMA3B, SEMA3D, SEMA3E, SEMA4A, SEMA4C, SEMA4D, SEMA6D, SERPINA10, SERPINA2, SERPINA4, SERPINA5, SERPINA7, SERPINB10, SERPINB5, SERPINB9, SERPINI1, SERPINI2, SERTAD3, SF3B2, SGCA, SGCB, SGPP1, SH2D1A, SH2D3C, SH3BP5, SH3GL1, SH3GLB2, SHOX2, SHPK, SI, SIDT1, SIGLEC5, SIPA1, SIRPG, SIT1, SIX2, SIX5, SKAP1, SKAP2, SKP2, SLAMF1, SLAMF7, SLAMF8, SLC12A1, SLC13A1, SLC13A3, SLC15A2, SLC16A2, SLC16A8, SLC17A2, SLC17A7, SLC18A1, SLC19A1, SLC1A6, SLC22A11, SLC22A17, SLC22A3, SLC22A6, SLC22A7, SLC24A2, SLC24A3, SLC25A1, SLC25A10, SLC25A40, SLC25A42, SLC26A3, SLC27A2, SLC28A2, SLC29A1, SLC2A5, SLC30A4, SLC35B1, SLC35F2, SLC35F5, SLC35G2, SLC38A1, SLC38A3, SLC39A8, SLC3A2, SLC47A1, SLC52A1, SLC5A1, SLC5A4, SLC66A1, SLC66A3, SLC6A11, SLC6A20, SLC6A3, SLC6A9, SLC7A2, SLC7A8, SLC9A3, SLC9A5, SLCO1A2, SLCO1B3, SLURP1, SMAD3, SMAD9, SMAGP, SMC4, SMG6, SMIM14, SMOX, SMPD3, SMPDL3B, SMR3A, SMR3B, SMTN, SNAI2, SNAP91, SNCB, SNPH, SNTB1, SNTG2, SNX10, SNX11, SNX15, SOAT2, SOBP, SOD3, SORBS2, SORBS3, SOX11, SOX13, SOX30, SP1, SP140L, SPAG4, SPAG6, SPATA31C2, SPATA6, SPATA6L, SPATS2, SPCS3, SPDL1, SPIB, SPIDR, SPINK2, SPINK4, SPINK5, SPMAP2, SPO11, SPOCK1, SPOCK2, SPRR1A, SPRR2B, SPRR3, SPSB1, SPTA1, SPTBN4, SPTLC3, SREBF1, SRPX, SRPX2, SRRM2, SSPN, SSR4, SSTR1, SSTR3, SSTR5, SSX2B, ST18, ST3GAL4, ST6GAL1, ST6GALNAC2, ST6GALNAC5, ST8SIA1, ST8SIA3, ST8SIA5, STAG3, STAP1, STARD5, STARD8, STAT1, STAT4, STIMATE, STK10, STK17B, STK26, STK3, STK32B, STMN2, STMN4, STXBP1, STXBP6, SUSD5, SYBU, SYN3, SYNE1, SYNGR2, SYP, SYT2, SYT5, TAC1, TAF13, TAF15, TAF1D, TAF5, TAP1, TAPBPL, TARP, TAS2R1, TAS2R8, TASP1, TAT, TBC1D17, TBC1D31, TBC1D9, TBCEL, TBKBP1, TBX2, TBX21, TBX4, TBXT, TCEA2, TCEAL2, TCF15, TCF7, TCF7L2, TCL1A, TCN1, TCP11, TDO2, TDP1, TEC, TEF, TENM4, TENT5C, TERT, TESPA1, TEX28, TFAP2C, TFCP2L1, TFEB, TFF2, TFF3, TFPI, TFRC, TGFB1I1, TGFB2, TGFBR3, TGM3, THAP1, THBS4, THNSL2, THRAP3, THRB, TICAM1, TIMP3, TIMP4, TIPARP, TK1, TKFC, TKT, TKTL1, TLE6, TLX1, TM4SF20, TM4SF5, TM6SF2, TMC7, TMCC2, TMCO6, TMED1, TMEM100, TMEM156, TMEM176A, TMEM176B, TMEM208, TMEM212, TMEM254, TMEM259, TMEM47, TMOD1, TMPRSS5, TMSB4Y, TMX4, TNF, TNFAIP3, TNFAIP8, TNFRSF11B, TNFRSF14, TNFRSF17, TNFRSF4, TNFSF10, TNFSF14, TNFSF4, TNFSF9, TNIP3, TNK1, TNN, TNS2, TOB2, TOM1L1, TOM1L2, TOMM22, TONSL, TOX, TP53I11, TP53TG5, TPD52, TPD52L1, TPPP, TPSAB1, TPSD1, TPST1, TRAF1, TRAF3IP3, TRAPPC11, TRAPPC13, TRAPPC14, TRAT1, TREML2, TRHDE, TRHR, TRIB2, TRIM22, TRIM29, TRIM46, TRIM58, TRIM8, TRMT44, TRPC1, TRPC7, TRPM8, TSC22D2, TSC22D3, TSHR, TSHZ2, TSKS, TSKU, TSPAN1, TSPAN13, TSPAN15, TSPAN32, TSPYL2, TSSK2, TTC9, TTF2, TTR, TUBA4B, TUBG2, TUFT1, TULP3, TWIST1, TXK, TZMP1, UBASH3A, UBE2D1, UBE2J1, UBE2L6, UBIAD1, UCN, UGT2B17, UGT2B4, ULBP1, ULK1, UNC5C, UPB1, UPK1B, UPK2, UPK3A, UPK3B, USH2A, USP19, USP2, USP9Y, UST, UTRN, UTS2, UTY, VAC14, VAMP2, VAMP5, VASH2, VAX2, VCPIP1, VEGFB, VEZT, VGLL4, VOPP1, VPREB3, VPS50, VRTN, VSNL1, VSTM4, VSX1, VTCN1, WARS1, WASF3, WASL, WDR46, WIF1, WNT2B, WNT5A, WNT7B, WWTR1, XAB2, XBP1, XCL1, YOD1, ZAP70, ZBBX, ZBED2, ZBP1, ZBTB24, ZBTB3, ZBTB6, ZBTB7B, ZBTB7C, ZC3H3, ZCCHC14, ZFHX3, ZFP36L1, ZFP37, ZFP69B, ZFY, ZMYND10, ZNF10, ZNF140, ZNF141, ZNF142, ZNF157, ZNF165, ZNF215, ZNF219, ZNF267, ZNF280B, ZNF324, ZNF33B, ZNF358, ZNF362, ZNF391, ZNF395, ZNF41, ZNF415, ZNF43, ZNF471, ZNF529, ZNF552, ZNF574, ZNF587B, ZNF613, ZNF639, ZNF646, ZNF667, ZNF671, ZNF674, ZNF682, ZNF74, ZNF747, ZNF749, ZNF76, ZNF780B, ZNF80, ZNF83, ZXDB, ZXDC
